Source: Rummagene, which extracts columns of genes from supplementary tables. Genes are given as human symbols even where the study used another organism, and not in the table's order.

Genes (9): AQP5, AQP1, AQP7, AQP2, AQP9, MIP, AQP3, AQP4, AQP8
Column: ijms-18-01559.nxml--Gene
Caption: RNA. Target gene expression was analyzed with real-time RT-PCR using the primers listed in **Table 1**  Primer sequences for real-time PCRAQP0AQP1AQP2AQP3AQP4AQP5AQP7AQP8AQP9β-actin

Paper: PMC5536047
